Paper: PMC13631368
Source: Rummagene, which extracts columns of genes from supplementary tables. Genes are given as human symbols even where the study used another organism, and not in the table's order.

Column: 44318_2026_889_MOESM4_ESM.xlsx-SUM159_Control_chimeric_peaks-Unnamed_4
Genes (895): PON2 KIF2A RANBP2 ERRFI1 LARP4 PLXNA1 FSTL1 LDHB GALNT7 KDSR MAN2A1 ROR1 LMBR1L PACC1 ZCCHC14 SEMA4C PEG10 COXFA4 YWHAB LDLR COL8A1 COL4A1 MT-ND4L FKBP5 KPNA4 UBE2W PTPN4 HNRNPA2B1 TMEM131 AGPAT3 RCHY1 CRIM1 SLC6A15 XYLT2 MICA LPCAT1 PLBD2 IFNAR1 CDC50A DVL3 HP1BP3 SARAF NBEAL1 DDX39B MT-ND1 NEMP1 PABPC1 EPB41 TNKS2 CNOT12 ANPEP ELOVL5 SRC MYOF SLC38A9 KIAA0232 MALRD1 USPL1 CALD1 LATS2 DIMT1 PRMT2IP CHD1 PPIF PRKAA1 REEP5 KLF9 SMARCC1 MDM4 RSPRY1 APPBP2 GNG5 COL4A5 PLPP3 EDEM3 TSC22D3 CBX5 MIER3 WDR74 MET PRKAR1A CDC25A SERINC1 TGFBR3 CYBRD1 TAPBP PRTG FLNA SLC3A2 CCN1 RAPGEF2 MTHFD1L WEE1 HSPA13 SLC6A8 ATXN7L3B SMIM13 MIA3 GPAT3 HTATIP2 IGF1R IREB2 P3H2 S100A6 TRAM1 TGFBR2 PBX3 LPP RNF138 RUNX1 PTK2 XIAP LAMC1 LGALS3BP GFPT1 MLLT10 CCNG1 LPCAT4 PDZD8 ZNF675 SEC23A HSPA5 DERL1 TBC1D20 CDS2 RAC1 PROSER1 PLAGL2 PTGFRN TRIB1 KCTD2 MT-CO1 SLC35B4 MIOS ELOVL1 PARP4 RPS14 MYO1D TNFRSF10B MOGS ZNF267 VEZT PHTF2 ZNF195 FTL G3BP1 RASA2 LOXL2 ASCC3 CALM2 ZBTB47 CNTNAP1 REEP3 SGPL1 PBXIP1 QKI HOXC8 VAMP3 NFE2L1 ERO1A TGFBR1 JARID2 NCEH1 UGCG NAP1L1 MARCHF7 SLC23A2 EPG5 ERN1 SPCS3 SLC17A5 NCAPD2 TIGD5 SEL1L SDCBP DCBLD2 CDK6 TUSC2 PHLPP2 TPX2 BET1 UBE2D2 AHNAK ERAP1 DDX17 TRAP1 SLC25A37 RBAK ZFP36L1 DKK3 PDIA5 BTN3A3 COL1A1 OGA SERPINH1 NR2C2 LAPTM4B NEDD4 TPM1 CADM3 CCNK BSG CALU ARID3A AARS1 UGGT1 AAMP HMGB2 DNAAF9 ACSL3 SEMA6D MT-ND4 CAPRIN1 GNG12 TXNDC12 MARCHF9 STC2 ANO6 RREB1 IGF2R RGMB MAGEF1 FAM171A1 PARD6B BIRC3 HIPK2 NFE2L2 CTR9 CPEB2 MICB ZNF680 M6PR ACSS2 FHIP1A ZFHX3 SERPINE1 KIF21A SLC15A4 TMBIM6 ACTB CSNK1D NREP ENTPD6 EID2B LONP2 ARF3 VGLL3 NAV2 RNF103 B4GAT1 YOD1 ARFGEF1 CSF1 PRDM1 IL6ST TMEM177 ZMYM2 UNC5B TM9SF3 NOTCH2 ASPH PDCD10 SH3PXD2A ZNF92 INSIG2 FOXO1 EEF2 HSPG2 CEP350 MYLIP WDR36 HMGCR ZNF714 GLRB MAT2A RILPL1 WNK1 ADAM17 CELF1 ATG2B GPAM PPARD ZNF100 ZFP62 WASF1 H3-3B MTF1 DICER1 LIMD1 SEC14L1 GARS1 KIAA1958 ERLIN1 GCC2 TNPO1 FGD4 DRAM2 CRTAP CLIP4 LMNB1 ABCA1 PDGFA ZDHHC4 SUCO VIM SOWAHC IRX2 MT-ND3 ZBTB20 ACTG1 RPL13A SELENOT RBMXL1 SERINC3 ARSJ PHLDB2 PSAP ARPC1A CEBPB DUSP2 IPPK PPP2CB COX14 ZSWIM6 TXNDC15 FASTKD5 PANK3 TMEM131L RAB12 SPTLC1 ZCCHC2 PTPRF IPMK ZNF678 TSPAN3 GBA2 ZDHHC5 MSANTD4 CBX4 C6orf120 CHAC1 GOLM1 TMEM254 PIGK ARID1A TNRC18 KMT2D POM121C TSC22D2 LRIG2 CTSD KIFBP RAB11FIP2 ZNF273 SIX4 CACUL1 MAP1B ZNF770 DUSP8 SLC7A11 TET3 ZFP36 CDK5R1 PPP1CC PDCD1LG2 TMED9 ZNF107 ATL3 DLD ABHD13 SLC7A2 DLG5 MARCKSL1 CDKN1B CCND1 CDC34 EFNA1 BPTF TMED5 RBFOX2 AGRN DYNC1H1 ATP2B4 C6orf62 LCOR PISD SLC44A1 ATP6V1G1 RBMS2 POMK BCL2L2 ASAP2 COL4A2 ZNF708 KLF10 SRSF1 NCKAP1 HNRNPDL CSNK2A1 TXLNG ODC1 STEAP2 TFAM CHD7 LBR CAPN15 KCNE4 TMEM192 PRKCSH NFIC PURA DNAJB14 CREBRF PIGS USH2A SNX5 VMA21 EPRS1 HSP90B1 MYC PTP4A2 MEX3A RPLP1 NXPE3 SFXN1 PPIL1 LMLN ADAM10 NEK6 TGFBI ITPR1 MSMO1 SLC7A5 SLC7A6 TTC39B GIGYF1 BOD1L1 CLIC4 EGFR ULK1 ERLIN2 TMEM64 SMIM3 TAOK1 ZNF217 ADAM9 FNDC3A TMEM245 CEBPD TNRC6B CCDC71L PPP1R15B TFPI IER3 DYRK1A ZNF12 NPC2 GNPNAT1 C1GALT1 PWWP2A LAMP1 AMMECR1 RICTOR FKTN SLC39A6 GLCCI1 ELF1 EYS DCLRE1C SLC46A3 CPOX ZNF800 RB1CC1 TMTC4 DUSP7 SLC16A3 FRYL SLC38A2 MIGA1 TRAPPC14 MASTL PRPF8 PAM VIPR1 MAP3K1 PKDCC IARS1 CDK17 GABBR1 BLTP1 GRB10 ETS1 CPD SIGMAR1 SCD TUG1 DCP1A E2F6 ATP2C1 MT-ATP8 TNFRSF12A SNTG1 CLPTM1 TM9SF2 PGM2L1 ATP9A BTN3A2 PDP2 AMOTL2 CNOT4 DNAJB9 SLC39A14 MSANTD7 REV3L ARL6IP1 CPNE7 ZNF254 RNF213 SCARB2 TMED4 FRMD6 NRP1 RO60 KPNB1 ZBTB34 TLL1 ZBED4 LIFR FNDC3B NMT1 FZD3 GET1 IL1RAP MACF1 NUCKS1 HERPUD1 H1-2 RNF38 MSL2 B4GALT3 SETD5 ITGA3 MDN1 AXL CLASP1 IMMT SESN2 ORMDL3 B2M SLC7A1 NEK7 MORF4L1 USP31 KHSRP PAQR3 E2F3 ARMC8 C12orf76 MIDN HYCC2 TMSB10 ALG3 RNF149 TNC EP400 PBX2 RTN3 INSIG1 EPHA2 EEF1A1 BDKRB2 PRR14L GPBP1 VDAC1 FAM114A1 KIAA0319L ZBTB7A MYH9 ATP13A3 CNOT1 NR6A1 MCOLN2 CNN2 ATG9A CLDN12 RPS6 TOP1 TJP1 PIM1 UBE2O C2orf69 RAPH1 ZDHHC7 UTRN RNF44 STX12 ABCA2 CLCN3 KLF3 SUN1 SMG1 TGIF1 POLQ ZNFX1 KBTBD2 FBXO32 CALR CCNT2 ADD1 PLXND1 NNT NSD1 PGRMC1 RTN4 ATRN CAP1 ETF1 TAP1 DNAJC16 ZNF431 TLR4 ZC3HAV1L FIGN ZNF138 TNFAIP3 TUBB4B SEPTIN2 NACC2 SRPRA PXYLP1 FOXK1 ITSN2 FAM234B CEMIP2 MT-ND5 CYP2R1 DGCR2 FGF2 EIF3J ADM ITGB1 ICE1 NPTN FTH1 KDELR2 DCBLD1 MICAL2 CARNMT1 GALNT2 MCL1 P4HB SLC1A5 ITM2B LSM11 ZNF721 TMEM138 EIF4EBP1 LAPTM4A BCL6 RPN2 REEP4 HMBOX1 ISCU LRBA RFFL SPCS1 E2F7 COL12A1 MTHFD2 ATP6V0E1 SKIL RUFY2 TXNIP SSR3 HNRNPA1 AVL9 LCORL NOVA2 RAB1A UBE2E2 CPA4 ZFTA KMT2A ANLN MBNL1 ZBTB10 USP9X EIF4A2 HNRNPF EDN1 DHFR CNEP1R1 ZFAND3 LRP12 GNPTAB THBS1 RABGGTB SESTD1 GSPT1 AKAP11 COL5A1 SEC62 FZD6 GOLT1B C1orf52 MT-CO3 KPNA2 ADNP2 SCML1 CBX7 ZNF121 DUSP5 SDF2 FGD6 MT-ATP6 ATP13A2 CSDE1 PSAT1 COX7A2L ACLY C2CD2 SLC9A6 OSTC ZBTB5 MT-CO2 PPIB GAA DYNC2LI1 SMAD1 SLC2A3 SREBF1 TRIO DDIT4 HSPA8 LRIG3 RB1 DDI2 PIK3R1 MT-ND6 APP CCNL2 PTPN14 MCFD2 BAZ2A SLC20A1 ETNK1 OTUD4 TSPYL1 MNT CD46 ITGA5 IRS2 TIPARP AKAP13 HADHB TBC1D9 SSR1 GLS APMAP TXNRD1 UBE4A MAPK6 NUP155 ATXN1 NCOA4 TAOK2 ZFP36L2 SESN3 CALM3 SATB1 TPP1 SESN1 COL5A2 AP1G1 SAMD4A TOMM20 KPNA5 HLA-C PNRC1 LRP1B CKAP4 PATL1 TTC17 FAM222B HS6ST3 SERTAD3 CERS2 SLC10A7 ACTN1 GPATCH2L CREB3L2 PHC2 ANXA2 BMF NLN MKLN1 ELL2 SLC19A2 DEPDC1B CD164 KDM6A RHOB POU2F1 SLK SPARC NHLRC3 HLA-B EIF4G2 GRINA ABI3BP ADRB2 BMPR2 DDOST BLCAP CD109 SUN2 CHCHD10 NUFIP2 RPN1 HNRNPA3 HIPK3 EDARADD PNRC2 TMED10 HOXA10 MAP4 ZNF281 GNS PTPDC1 SOD2 MARCHF6 SYPL1 TBL1X PIEZO1 ZNF106 ZBTB44 LARP1 CD274 DUSP1 GFPT2 RCN1 ZNF430 B4GALT1 SNN JPT1 SLC25A36 GXYLT1 MT-ND2 SSH1 PLAGL1 TGOLN2 FOXF2 F3 BBS10 RPL3 ATP2A2 TACC1 HUWE1 TOMM70 SLC39A10 HEG1 ACVR2B MATN3 VEGFA ATP1B3 UHMK1 FBXO3 HLA-A PCDH9 HCFC1 TMEM123 TCF25 COLGALT1 ERH MESD COPS2 MT-CYB AGO3 TMEM43 MKNK2 CCDC47 RPL36 PCBP3 HIF1A PKD1 CLSTN1 FJX1 SLC35E2B ZBTB16 SMAD5 B3GNT5 SNX17 LRRC58 SDC4 ARL5A

Column: 44318_2026_889_MOESM4_ESM.xlsx-SUM159_ZSWIM_KD_chimeric_peaks-Unnamed_4
Genes (544): SACS DIPK1A FBXO32 TACC1 IRS2 AMMECR1 CDK5R1 ZNF430 LARP4 DST B4GALT1 DUSP1 CPNE7 EDEM3 KCNE4 ZC3HAV1L TUG1 TGIF1 IPMK ZBTB16 LPCAT1 MBNL1 AREL1 NCAPD2 ABCC5 IER3 SLC7A1 CNTNAP1 ARID1A ACTB ARMC8 TBL1XR1 E2F5 ZFP36L2 CD274 ARSJ FTH1 SESN2 FKBP5 ATP13A3 TXNIP MSMO1 BSG MT-ND6 PLBD2 UBE2H ELOVL5 USP10 TSPYL1 ZNF92 ANLN ZBTB5 PPIF BAZ2A CBX4 RAB1A F3 CXCL2 C6orf62 TGFBR1 LIMD1 HEG1 IRX2 ZNF267 PTPN4 KIAA0319L C1GALT1 NLRP4 ZNF708 KPNB1 CNN2 TNKS2 ZNF721 STX12 ISCU MDN1 PPP2CB SMAD1 MDM4 C2orf69 COL5A2 CD109 GARS1 ADM ITGB1 RTN4 PTGFRN GLS HSP90AB1 AKAP13 MT-CO2 KIF2A TMEM87B HSPG2 ZFP36 CDC50A TMEM41A SMIM13 CTDP1 PLXNB2 CELF1 DNAJB9 AXL LAMP3 ZBTB10 TOMM70 RPS13 PKDCC WASF1 DDIT4 VIM SMARCC1 SLC7A2 UTRN SLC19A2 MORF4L1 ETNK1 PAQR3 EDN1 DCBLD1 TOB2 BLCAP MACF1 SEMA6D SUN1 SLC20A1 PTK2 TNRC6B MT-ATP6 MIB1 AGPAT4 MARCHF6 ZNF217 ZNF675 NAV2 TGFBI INSIG2 FSTL1 MAGEF1 PPP1R15B AHNAK CPA4 LAMC1 KLF3 TNFRSF10B DHFR PPP1CC FIGN P4HB C6orf120 SCML1 PDXK GALNT2 TECPR2 HMGB2 BDKRB2 TRIO SAMD4A ACSL3 MYLIP SLC10A7 KIAA0232 SLC35F5 YOD1 ATP6V0E1 COX7A2L EP400 SLC25A36 MOGS LAPTM4A FAM114A1 ZNF107 SRM NOVA2 ATP6AP1 PIEZO1 TBC1D9 PEG10 ECE1 ALG8 PTPRF TAPBP PAM SUN2 TMEM64 ZNF678 FGD4 SPON2 PISD FBXL19 AGPAT3 HLA-C TTC39B DDX39B COL12A1 HIPK2 SREBF1 TGOLN2 ERO1A RCN1 PURA CHD1 XYLT2 ITGA5 SPRY2 BOD1L1 MCFD2 HLA-B CDKN1B LRP12 ANXA2 LAPTM4B B4GAT1 HNRNPA2B1 SLC7A5 ZNF281 INSR SIGMAR1 ZBED4 ARFGEF1 TAF5L IGF1R MAP1B TPP1 PXYLP1 RPS2 RNF149 NHLRC3 CRIM1 MIER3 CREBRF CLPTM1 BTN3A2 CEMIP2 ZNF106 LPP FAM222B STC2 ATP1B3 G3BP1 MLLT10 GIGYF1 NEDD4 GPAM ADARB1 HSPA13 FGF2 FOXK1 PNRC1 VEGFA COXFA4 SNN LEPROT ITM2B CNOT12 GOLGB1 TFPI NR6A1 BIRC3 TMED5 OSTC NACC2 SERPINH1 POM121C MCOLN2 MTHFD2 NCKAP1 TRIB1 ATXN7L3B ARPC1A CNOT1 LDLR HOXA10 COL4A1 TMEM245 CDS2 VDAC1 ZNF138 ATP9A ZNFX1 DLG5 PLPP3 USP31 LCOR SPARC MESD GOLGA4 MYO1D MALRD1 HS6ST3 IFITM3 CHAC1 GALNT7 RBFOX2 ALG3 SRPRA RNF213 LRP1B LY6K REV3L GNG12 MT-ND1 HLA-A REEP3 PRDM1 PRTG MT-CO1 NEK6 RACK1 ARID3A GBA2 RPS14 HIF1A NCEH1 TGFBR2 ZNF680 ERAP1 ZNF431 SERTAD3 LMNB1 DICER1 HSPA5 GLRB BMF BEND7 PRKCSH TTC17 PCDH9 MTCL2 RUNX1 CTSD ASPH NFE2L1 ABCA1 MT-ATP8 GSE1 MT-ND2 DIMT1 CEBPD COL5A1 CDC34 NLN PPP1R12A TMSB10 NREP EDARADD KLF9 CCN1 MIGA1 SLC35E2B TGFBR3 TBL1X ELL2 BCL3 CALU NSD1 DDOST SLC1A5 CHCHD10 RHOB MT-ND5 CCNG1 HADHB SEPTIN2 GPAT3 APP SNX12 CCDC71L EPHA4 CD46 CKAP4 SCARB2 FHIP1A NPEPPS RPL3 NUFIP2 EYS PDIA5 LOXL2 PHLDB2 RMDN3 UGCG UNC5B ANPEP HCCS BLTP1 SLC46A3 RPLP1 ANKRD46 MICB ATP2A2 FZD6 NAP1L1 IFNGR1 PNRC2 TET3 MT-CYB DCP1A PHLPP2 TMEM87A CAPN15 DKK3 MAT2A OTUD4 SUCO CNEP1R1 SLC6A15 TMEM33 FAM234B LRRC58 CSF1 SMIM3 MSL2 APPBP2 LRIG2 RPN2 BMPR2 SPCS3 IFFO2 SLC38A2 ZBTB20 ZNF195 MT-ND4 LIFR EIF4A2 POGZ SESN1 B2M ITGA3 COL4A2 CLIP4 IER3IP1 ADAM9 DGCR2 SERPINE1 SYNGR2 CLASP1 GALNT10 KMT2C TNPO1 MIDN BACH1 XIAP ACLY PARD6B MT-ND4L REEP4 THBS1 ZFP36L1 EIF1 TRRAP PSAP MKNK2 IST1 ATL3 TNFAIP3 COL4A5 PLK2 ENTPD6 CLIC4 POMK MAN2A1 NRP1 SLC17A5 USH2A PKD1 MCL1 ZFHX3 COL1A1 SSH1 FZD3 MT-CO3 ETS1 HSPA8 NOTCH2 CSNK2A1 CERS2 SLC2A3 ERLIN1 ATP2C1 CALM3 MICAL2 PBXIP1 PCMTD1 CCNA2 FNDC3A TNFRSF12A SLC39A10 IREB2 EPHA2 TMEM123 TUBB4B GABBR1 PALLD AGRN ATP13A2 KDSR ADRB2 TNRC18 ABI3BP WDR74 PABPC1 KLF7 MYH9 GOLM1 SERINC1 IL1RAP ADAM10 LGALS3BP KDELR2 TMED10 GALNT15 MSANTD4 SLC4A7 BMP1 PI4KB ZNF254 COL8A1 FNDC3B SPTLC1 TMEM43 CBX6 UBE4A ARL6IP1 TLL1 PDGFA TM9SF3 NUP58 KMT2D SLC39A6 CREB3L2 MYC TMBIM6 CRTAP ELF1 SLC7A11 CYP2R1 SEMA4C CTR9 PHC3 AMOTL2 AAMP LBR WEE1

Column: 44318_2026_889_MOESM4_ESM.xlsx-Differential_peaks-Gene_Name
Genes (942): RCN1 ABI3BP TNKS2 MT-ND4 NSD1 SEL1L LEPROT SMIM3 ERRFI1 DERL1 HLA-C HIPK2 ZNF100 YWHAB RBMXL1 WEE1 PACC1 TNPO1 SFXN1 CEMIP2 BBS10 LMBR1L GOLGA4 SDC4 BCL2L2 ANXA2 TXNDC15 MARCHF7 BDKRB2 ALG8 RAPH1 KLF7 VMA21 USP31 AP1G1 MIB1 ZBTB10 SLC4A7 ATL3 HMGB2 SACS TGFBR1 MTHFD1L FGF2 MDM4 P4HB SRM SMARCC1 TFAM MORF4L1 CDC50A ELL2 TPP1 CHD7 ZNFX1 TBC1D20 IRX2 PDZD8 LATS2 SNN PCBP3 ADNP2 PHC2 PBX3 COL1A1 KIFBP SMG1 S100A6 DCBLD1 MEX3A RAB11FIP2 CCDC71L HSP90AB1 FRYL MT-ATP6 NEK6 SLK AGPAT4 TXNIP MTHFD2 ARL6IP1 SLC7A11 CDS2 RPL13A VIM NREP PBXIP1 CD109 ITPR1 VAMP3 ABCC5 TGIF1 EEF1A1 CARNMT1 TUBB4B KHSRP ARSJ ZNF430 PI4KB TLL1 PHTF2 AHNAK EPHA4 AKAP13 SLC2A3 RICTOR DCP1A DDI2 LRP12 HIPK3 CACUL1 DRAM2 CLSTN1 SESN3 CLPTM1 KBTBD2 PTK2 NCEH1 PATL1 RMDN3 TNC ARPC1A FBXO32 MARCHF6 THBS1 ETS1 PLBD2 TXNRD1 HNRNPA3 PARP4 CBX4 SLC7A2 MT-ND4L TMEM87A PSAT1 FNDC3A TGFBR2 NPTN EFNA1 WNK1 EIF4EBP1 HERPUD1 AMMECR1 MDN1 E2F6 NXPE3 CD274 PURA EDARADD TACC1 IST1 SLC10A7 TLR4 BMF SLC35F5 PIEZO1 FLNA PPIF NEK7 USPL1 ZBTB7A ADARB1 PTPRF ARMC8 TMEM138 ADAM9 SLC39A14 KPNA5 EIF4G2 CALR B2M GOLM1 SIGMAR1 RCHY1 CAP1 SESTD1 ACVR2B TSC22D3 ATP6AP1 SEPTIN2 CXCL2 SMAD5 E2F3 ACSL3 RPN2 DICER1 CD46 CAPRIN1 MAN2A1 LIFR ZNF121 PLXNB2 KMT2D LBR TFPI BCL3 MT-CO1 RBMS2 ERAP1 CNN2 KMT2C NRP1 CSNK2A1 ZDHHC4 SERINC1 SERTAD3 ZNF106 TAPBP REEP4 TOMM70 MYC CNTNAP1 PABPC1 PTPN14 LONP2 RSPRY1 NLN TTC39B ZFP36L1 IER3 JPT1 CHD1 RB1CC1 SREBF1 MAGEF1 NMT1 DUSP8 TIGD5 ATP13A2 MSANTD4 COL4A5 TSC22D2 TET3 ZBED4 ZNF138 MIOS C1GALT1 FGD6 KDSR RUNX1 TUG1 WASF1 ZNF12 NAP1L1 AGPAT3 CADM3 MICAL2 ENTPD6 FBXO3 FASTKD5 H3-3B ITGA3 SLC23A2 C2CD2 SCARB2 EDEM3 CTSD PDCD1LG2 CREB3L2 SESN1 CSDE1 PRMT2IP POM121C AGRN TRAP1 DLG5 QKI NACC2 KIF21A SPRY2 LOXL2 MAP3K1 PIK3R1 ZBTB44 PALLD BAZ2A RASA2 CCDC47 YOD1 GLCCI1 MICA EPRS1 LY6K CPNE7 GALNT15 MT-ND1 NCAPD2 ANKRD46 SSH1 HSPA13 TAF5L PCMTD1 RPS6 ZNF714 SLC6A15 CLDN12 FKBP5 H1-2 LRIG3 RAC1 SEC14L1 TPX2 ATP2C1 REV3L BOD1L1 TRIO NOVA2 B3GNT5 AARS1 MIA3 ZNF431 CSNK1D ADM HCCS SLC39A6 MKNK2 AMOTL2 SLC44A1 UGGT1 SLC9A6 GCC2 UBE2O CAPN15 PHC3 GLRB GNPTAB FZD3 VEGFA CDC25A ELOVL5 FAM114A1 SMIM13 TAP1 PRKCSH MIGA1 PHLDB2 RBAK MASTL CLCN3 NCOA4 PRTG CYBRD1 RTN4 ERLIN2 FTL DDX39B PISD HCFC1 SETD5 CTR9 SLC46A3 BACH1 DEPDC1B SLC16A3 ATP2B4 NEMP1 XIAP MAPK6 CERS2 NUFIP2 TM9SF2 RPL36 UBE2D2 ANPEP TMED5 SOWAHC ATP13A3 KLF9 DKK3 ELF1 NFE2L2 COL5A1 APMAP HIF1A SSR3 CEP350 CTDP1 EPG5 FOXK1 PAM CKAP4 IREB2 C1orf52 CHCHD10 TRAPPC14 P3H2 SLC38A2 SSR1 GBA2 LARP4 RREB1 OSTC E2F7 DYNC2LI1 SLC25A36 M6PR MT-ND3 TMEM41A SPCS3 MKLN1 PLK2 IFNGR1 ZBTB5 XYLT2 FTH1 IARS1 SRSF1 SKIL HOXC8 TNRC6B TTC17 SLC35B4 POGZ LAMC1 MOGS LAPTM4A LAMP1 CNOT4 PPP2CB TGOLN2 SEMA4C GNG12 C6orf120 TMEM254 FOXO1 DNAJC16 INSIG2 MCFD2 RNF44 BSG DUSP5 PPP1CC GXYLT1 TMSB10 PKDCC TAOK1 TPM1 TBC1D9 ZNF800 PRR14L EGFR LIMD1 SDF2 NUP58 STC2 B4GALT1 UHMK1 CALM2 PON2 DYRK1A RABGGTB SERPINE1 RAB1A CHAC1 PLAGL2 CBX5 GFPT2 TMEM192 GPAM HSPA8 B4GAT1 BLTP1 LAMP3 FGD4 ZNF281 AREL1 GABBR1 ERN1 GALNT2 ROR1 TSPAN3 PTPN4 ABCA1 ZDHHC7 PIGK PRDM1 ADRB2 HNRNPA1 ARFGEF1 SPON2 GNG5 ORMDL3 E2F5 UBE2W CDK5R1 DIMT1 PGRMC1 DNAJB9 HSP90B1 MSANTD7 TMEM245 MT-ATP8 NLRP4 BTN3A2 CCNA2 ITSN2 DUSP7 ZNF680 NFIC GSPT1 ARL5A TRAM1 MYO1D RBFOX2 MALRD1 MACF1 CNEP1R1 PCDH9 ATP6V0E1 SMAD1 SLC39A10 HNRNPDL LRBA HNRNPF HNRNPA2B1 MSL2 SGPL1 AVL9 MAT2A ZBTB47 DST CALM3 GNPNAT1 BLCAP SELENOT IMMT UBE2E2 RB1 COXFA4 KPNA4 VDAC1 DIPK1A DDOST HLA-B ANO6 TNRC18 LAPTM4B SLC25A37 CLIC4 CRTAP IL6ST KDELR2 LPCAT4 TMEM43 STEAP2 LDLR CPA4 TSPYL1 PPP1R15B ACSS2 NR6A1 TAOK2 DDIT4 GFPT1 BET1 TNFRSF10B ITM2B CCND1 OTUD4 ZNF217 TBL1XR1 TRRAP ALG3 NFE2L1 GLS IFITM3 PKD1 DVL3 ZCCHC14 ZFP62 PGM2L1 ARID3A EEF2 ASPH TJP1 DNAAF9 LCOR MCOLN2 COL4A2 NUCKS1 RPS14 SUN1 CALU MAP1B IPMK TXLNG CDKN1B MCL1 CEBPB MNT PPP1R12A MT-CO3 PDIA5 PLAGL1 ATXN1 CCNK POU2F1 SERPINH1 MESD ICE1 AKAP11 ERLIN1 MT-ND5 RO60 SNX12 COL5A2 HLA-A IGF2R CCN1 CLIP4 MSMO1 UNC5B SESN2 ETNK1 LRP1B IER3IP1 FAM171A1 MIER3 MET GALNT10 AAMP ZNF675 PDP2 C12orf76 ITGA5 MT-CO2 GOLT1B MYLIP CD164 ZBTB20 CEBPD EPHA2 EYS CELF1 ODC1 AGO3 ANLN MARCHF9 COX14 SEC23A KIAA1958 PLPP3 KCNE4 GRB10 KDM6A SLC17A5 ASCC3 ZCCHC2 ATP9A SEMA6D RANBP2 ADAM17 COX7A2L ERH C2orf69 CBX6 SLC35E2B RNF213 EIF4A2 SOD2 MAP4 HSPA5 MICB ZFAND3 PEG10 IFNAR1 NHLRC3 LPCAT1 APP TNFRSF12A PDCD10 PNRC1 GIGYF1 GSE1 PIM1 MYH9 USH2A APPBP2 SPARC ZNF267 MLLT10 HMGCR SNTG1 ATP6V1G1 MT-ND2 CALD1 INSR ARF3 PRKAA1 SH3PXD2A ELOVL1 SNX5 B4GALT3 TMEM131 LRRC58 TMED9 GPAT3 ATRN TGFBR3 MTCL2 SUCO CDK6 ABCA2 F3 ZNF195 TNFAIP3 KPNA2 ATG9A MATN3 ZNF107 ZFP36 TGFBI CSF1 ZBTB16 ZSWIM6 KIAA0232 RUFY2 ACTG1 SLC20A1 ISCU FOXF2 BTN3A3 SCD SLC38A9 ZNF721 ZNF92 TMEM177 COL8A1 FIGN IL1RAP ACTN1 HP1BP3 SEC62 ZNF254 CCNG1 RGMB ZNF770 ULK1 ZC3HAV1L GNS G3BP1 CDK17 PRKAR1A ATXN7L3B LSM11 DYNC1H1 TOP1 PTP4A2 ASAP2 GET1 PPIL1 SLC6A8 PIGS FAM234B FKTN COL12A1 ABHD13 MIDN FHIP1A ZDHHC5 TBL1X UBE4A RPL3 PXYLP1 USP10 SAMD4A SLC15A4 RNF138 PSAP TMED10 CREBRF CBX7 STX12 FZD6 KIAA0319L USP9X RPS2 PHLPP2 IGF1R POMK SLC3A2 MT-ND6 TRIB1 ZMYM2 NR2C2 LMNB1 ZBTB34 AXL BMP1 WDR36 FJX1 NCKAP1 MBNL1 LARP1 SRPRA PPARD RNF103 HEG1 PTPDC1 LMLN RFFL POLQ NAV2 VGLL3 REEP5 CDC34 LCORL INSIG1 TMBIM6 IPPK GPATCH2L BMPR2 BCL6 ACLY BEND7 PTGFRN SDCBP RILPL1 COL4A1 SLC1A5 TECPR2 LRIG2 CPEB2 ATP1B3 SLC7A6 HUWE1 NUP155 PDGFA BPTF LDHB TCF25 SYPL1 ITGB1 RAPGEF2 RTN3 TMTC4 IRS2 VIPR1 RPLP1 SYNGR2 UGCG SLC19A2 DNAJB14 ACTB ZFHX3 TMEM64 GRINA CCNT2 SPTLC1 ZFP36L2 SERINC3 SCML1 ATP2A2 BIRC3 FAM222B PBX2 OGA UBE2H LPP ADAM10 NEDD4 CPOX PROSER1 FNDC3B ARID1A HADHB SATB1 MT-CYB KLF3 KCTD2 VEZT DCLRE1C TM9SF3 CYP2R1 RPS13 TUSC2 GARS1 HTATIP2 TXNDC12 RPN1 MARCKSL1 EDN1 NOTCH2 SLC7A5 COLGALT1 DGCR2 REEP3 NPEPPS KPNB1 SUN2 ZNF708 TOB2 GALNT7 SNX17 C6orf62 RAB12 ZFTA HOXA10 EID2B GAA EPB41 HS6ST3 LGALS3BP KIF2A EP400 CLASP1 PAQR3 CRIM1 ZNF678 PANK3 TMEM87B ATG2B CNOT12 CNOT1 KMT2A ERO1A DUSP1 PDXK TMEM123 RNF149 HSPG2 PARD6B WDR74 MTF1 FRMD6 RHOB UTRN GOLGB1 SLC7A1 PNRC2 CPD SPCS1 PRPF8 DCBLD2 RNF38 ZNF273 ECE1 ETF1 JARID2 FSTL1 TMEM33 DUSP2

Column: 44318_2026_889_MOESM4_ESM.xlsx-TDMD_HC_triggers-Unnamed_2
Genes (271): PTCHD1 PIEZO1 DOK6 ROBO1 EXPH5 EGFR TXNRD1 CRTC1 MAP3K9 RNF146 ELP6 BMP5 TRPM3 CCNT2 RNF217 STXBP5 RBBP8 TUB FBXO32 SEMA7A BPIFA1 HNRNPK ABHD2 ATP2B1 DCAF10 BAG4 HUNK IGDCC4 ZNF668 PRDM16 HADHB JPH1 PLXNA4 MAPK14 M6PR SLC39A13 FAM229B AJUBA ACVR1C TMCC1 WSCD2 COL16A1 SPECC1 IQSEC1 DORIP1 DAB2 AGBL4 TRIM8 CPEB3 NOG KCNK10 SCAI FSTL4 CERK SH3PXD2B PXYLP1 TAMALIN CLOCK CDK8 INSR ST8SIA3 FLNB DCAF7 PTPN14 RAB21 MMP15 LZTS3 ZBTB20 PODXL SLC7A2 CBX5 GAPVD1 IGF2BP2 NLRP1 ABCA1 RPRD2 ROR1 HECW1 CSRNP1 DLK1 IL13 CHST9 DSTYK PER2 NRP2 FICD CYP1B1 TMEM245 CAPN12 YPEL1 CTPS1 PDP2 GATAD2B POLR2D FOXN3 COL4A2 ATG7 CCDC71L PTPN4 BPTF CRKL XRRA1 NRK FOXK2 MYO10 ZBTB34 TRAF4 CHD2 ADD2 SLC30A9 SERTAD3 ANKRD52 ROBO2 SLC40A1 PCDH11X FNIP2 INO80D MTCL2 STX4 GPD2 FAM107B WDR20 ARHGAP42 KIF1B FSTL1 PRP4K ANKFY1 SREBF2 TACC1 CTIF LAMA4 CD180 MAP7 G3BP1 E2F6 PDE10A SCN3A FGFRL1 PTPRF ZNF697 SPRY4 FMNL2 CYRIA RNF170 ZFYVE26 HYCC2 BCL2L11 PRR5L VAPB SRRM4 ZNF135 APBA1 TMEM170B DLGAP2 CPLX1 VSIR GALNT10 GIGYF1 MTHFR TNIK NSF PPP3CA MAPK8IP3 NREP MYORG JMJD6 FAM216B WNK3 NFIX ABCC1 RC3H1 SLC2A8 AXL CDC6 RTKN XKR6 TOGARAM1 EIF4E RAB33B SLC39A5 SRP72 HMG20A TCF7L1 MANEAL CACNA2D1 TENT4B NR3C2 LYPD6 ZNF200 KIF21B C4orf54 SYTL2 PKP1 ARHGEF12 ISCA2 INPP5K TNFAIP3 NOL4L N4BP1 MAPT PRPH2 USP44 ANO3 PIP4P2 PIK3IP1 KMT5C SLC25A37 SMARCD2 THRB TRIM71 PAPPA SRPRA VCAN GPR22 ARID3B C8orf58 ZFHX3 PRKAB2 RNF8 CSNK1G1 STX17 CLUH ARHGAP28 ZNF207 ST6GAL2 PSMD7 NDRG3 ZFPM2 ZNF514 PMM1 WIPI2 COG3 CDH7 BMF DIP2B STYX SPINDOC ATOSB ATXN1 PAK5 ZNF322 ZNF217 RS1 SAMD4A PLEKHM1 RFFL TRAF6 TRIM45 SMCR8 APPL2 MCTP1 SDC2 URGCP ZBTB39 RIC1 BNIP2 ST3GAL6 ZNF423 IMPG2 CBX6 ITGAV SERPINE1 CACNB3 KSR1 ARL2BP PRKCA HMGA1 KLF9 WAC TLE4 RASSF4

Column: 44318_2026_889_MOESM4_ESM.xlsx-TDMD_HC_triggers-Unnamed_3
Genes (270): STXBP5 WNK3 DLGAP2 FMNL2 ADD2 MMP15 CCNT2 STYX SMCR8 FLNB PER2 SPINDOC KLF9 VSIR KCNK10 FGFRL1 NOG NLRP1 ITGAV FAM229B TENT4B BCL2L11 HECW1 SERTAD3 INSR FOXN3 MTCL2 CYRIA RIC1 PTPN14 PRDM16 SERPINE1 ZNF423 NRP2 CTPS1 PXYLP1 RFFL TMCC1 ARHGAP28 NR3C2 GAPVD1 PTPN4 KMT5C PLEKHM1 ZFYVE26 ZNF207 E2F6 CLUH MAPT CHST9 RASSF4 IL13 ZBTB20 INO80D SLC39A13 NOL4L TRPM3 FSTL4 PLXNA4 ROBO1 RC3H1 N4BP1 SLC40A1 ARL2BP HMGA1 TCF7L1 ZNF668 SLC2A8 TRIM8 MAPK14 YPEL1 HADHB COL4A2 SH3PXD2B RTKN CCDC71L PSMD7 TXNRD1 SRPRA ANKRD52 DCAF10 ZFPM2 BNIP2 THRB BPIFA1 DORIP1 DAB2 CDK8 CYP1B1 PDE10A GALNT10 MTHFR EXPH5 KIF21B ISCA2 KIF1B CACNA2D1 DOK6 RNF8 HMG20A DLK1 ATXN1 SCAI HNRNPK CDC6 COG3 FBXO32 IMPG2 PRPH2 POLR2D CRTC1 USP44 INPP5K IGDCC4 MAPK8IP3 BPTF SDC2 GATAD2B CDH7 CAPN12 ABCC1 ATP2B1 PAK5 PODXL DSTYK FAM216B TRAF4 XKR6 WAC TAMALIN IQSEC1 STX17 SLC25A37 EGFR STX4 ANO3 ZBTB34 ZNF200 HYCC2 SMARCD2 CTIF ABCA1 XRRA1 RAB33B ST6GAL2 MCTP1 BMP5 CACNB3 CERK ZBTB39 TNIK ZNF322 ANKFY1 RPRD2 ARID3B TACC1 ZFHX3 SRP72 ST3GAL6 PPP3CA SLC30A9 FICD PRP4K RNF170 CBX6 ROBO2 FOXK2 AXL ZNF217 MANEAL PRR5L PTPRF NSF SAMD4A MYORG RBBP8 RNF146 RS1 VCAN ATOSB ABHD2 SYTL2 FSTL1 PIP4P2 LZTS3 CD180 ZNF697 TRIM71 PIEZO1 WSCD2 GIGYF1 ATG7 ACVR1C SRRM4 URGCP LAMA4 SCN3A ST8SIA3 ARHGEF12 TMEM245 CBX5 CPLX1 CSNK1G1 TLE4 SLC39A5 MAP7 DCAF7 CSRNP1 PRKAB2 RAB21 PCDH11X SREBF2 MYO10 IGF2BP2 KSR1 EIF4E GPD2 TMEM170B NDRG3 PMM1 ROR1 SPRY4 LYPD6 RNF217 WIPI2 APBA1 WDR20 GPR22 JMJD6 BMF TUB CLOCK PDP2 MAP3K9 FNIP2 M6PR CHD2 TOGARAM1 DIP2B JPH1 TNFAIP3 PAPPA COL16A1 G3BP1 SLC7A2 AJUBA TRIM45 ARHGAP42 NRK C8orf58 SPECC1 PTCHD1 FAM107B ZNF135 PRKCA ELP6 PIK3IP1 SEMA7A HUNK BAG4 VAPB NFIX CPEB3 ZNF514 TRAF6 AGBL4 PKP1 CRKL NREP APPL2

Column: 44318_2026_889_MOESM4_ESM.xlsx-TDMD_HC_triggers-Unnamed_45
Genes (20): AXL CCDC71L PTPRF HADHB PDP2 ZNF217 ZFHX3 TACC1 SAMD4A NREP FBXO32 ABCA1 GIGYF1 CCNT2 SERPINE1 BMF PXYLP1 SERTAD3 PTPN4 RFFL

Column: 44318_2026_889_MOESM7_ESM.xlsx-HMLE_IPA_markers_cl5-Upstream_Regulator
Genes (112): RUNX3 RELA HIF1A ETV5 FOXM1 KLF2 E2F1 EP300 WT1 STAT3 ARID1A ZEB1 ATF4 SOX2 CCND1 PDX1 STAT5B TCF3 CEBPA TP53 HDAC1 HOXD3 TEAD1 SIRT1 NFIC NFKB1 ETS1 RB1 NFE2L2 SPZ1 SNAI1 DLX1 TWIST2 SMARCD3 CTNNB1 SPDEF HDAC6 YBX1 MYC YAP1 VHL PML STAT6 CDKN2A SMAD4 SIAH2 TP73 GLI1 RUNX2 TFAP2A XBP1 NPM1 TWIST1 WWTR1 ZNF281 CREB1 KAT2B MYCN KLF6 LMO2 GATA4 HMGA1 HNF4A SPI1 SOX9 MYF6 NFAT5 TAF4 MRTFB STAT4 MTDH ATF2 KLF4 SMARCA4 SRF POU5F1 CDKN2B FOXO1 SMAD2 EGR1 BRCA1 LDB1 FOXO3 TEAD2 SMAD7 BCL6 TEAD3 JUN TEAD4 MRTFA SALL4 GLIS2 FOSL1 MDM2 GLIS1 TP63 SP3 CARM1 SMAD3 IRF3 SP110 TFAP2C HMG20A FOS FOXO4 KDM5B EZH2 HTT NOTCH1 NFKBIA SP1 NCOA3

Column: 44318_2026_889_MOESM7_ESM.xlsx-SUM159_IPA_markers_CL1-Upstream_Regulator
Genes (61): MYC TP53 NLRC5 SPDEF COPS5 JUN HMGA1 FOXM1 HOXD10 CDKN2A FOXO3 TP63 TWIST1 E2F2 ZNF507 EZH2 GLIS2 XBP1 CCND1 MRTFA MTDH TCF3 SMAD7 GLI1 E2F1 KDM5A NFE2L2 CTNNB1 CREB1 SMARCA4 VHL RB1 ARNT TEAD1 NFKBIA CEBPB PITX2 HIF1A TCF4 FOS PPARGC1A MYCN TFAP2A SP1 IRF4 HNF4A NFIC SIRT1 PML MRTFB YAP1 TRPS1 OVOL2 HTT KLF6 SNAI1 MDM4 TP73 HSF1 HNF1B E2F3

Column: 44318_2026_889_MOESM7_ESM.xlsx-miR-29b_targets_for_ModuleScore-Tarbase_miR-29b_targets
Genes (53): NKIRAS2 CDC42 BCL2 ADAM12 ITGA6 MMP2 BCL9L CTNND1 HNF4A TET2 COL10A1 COL4A1 TGFB3 MYCN COL5A3 COL5A2 ITIH5 PPP1R13B SERPINH1 ABL1 COL3A1 MMP15 PER1 DNMT3A BCL7A TET3 HDAC4 BMP1 MMP24 DUSP2 CTNNBIP1 LOXL2 VEGFA ITGB1 TGFB2 COL1A1 TDG NASP DNMT3B MCL1 COL4A2 TET1 AKT2 FGG CDK6 LOX PXDN FBN1 SPARC IMPDH1 LAMC2 CCND2 PDGFRB
